Paper: PMC13753672 (part 57 of 61)
Source: Rummagene, which extracts columns of genes from supplementary tables. Genes are given as human symbols even where the study used another organism, and not in the table's order.

Column: PTR-40-6154-s001.xlsx-Sheet1-Unnamed_197
Genes (1284): MT-ATP6, P4HA3, FHL2, PLP1, TUT4, DDIT3, FAM135B, EGR1, PPP4R3B, STARD10, XPO1, POLA1, TRPM7, ABCB11, HELLS, CCN2, SVEP1, ABLIM2, RWDD3, LRRC55, QKI, MT-ND6, NKTR, CHMP4C, MAF, KLF2, SGO1, CD2AP, CTDSPL2, ZFP62, USP25, GPR85, PPIP5K2, CCSER2, RNPC3, ATAD2, LIG4, GAPDH, MYO1A, STYX, P4HA2, MKI67, USP9X, TYW5, AKAP9, SLC16A3, USP16, CEP162, CLVS1, NPAT, STAG2, SAMD9L, COL22A1, TMEM184C, DHX58, ADGRD1, GNAQ, EXOC5, CHAC1, PAXBP1, PITPNM3, MYEF2, PSCA, SYNM, HAUS3, RAPSN, CD34, SRSF10, BRCC3, APPL1, WFDC12, TBC1D8B, PHF14, LZTFL1, GDAP1L1, NUSAP1, LUC7L2, DKC1, PTPN22, SPIB, PLEKHA6, ANKRD26, PDE2A, ADAMTS1, ANGPTL6, SNED1, HYCC2, CYP4B1, DHX36, NFIA, PYROXD2, VPS37A, ULBP1, GREM2, LPAR4, SMCHD1, PLAG1, GLS, HMGN5, PCDHGC4, PDP1, SLAMF9, ZHX1, HK2, FLT3LG, RCCD1, CCNC, HIF1A, OCIAD2, GOLGB1, VGLL3, GLMN, TDRKH, RBBP6, PSD4, SPOPL, CPEB2, TAX1BP1, THOC2, LUC7L3, ENPP5, NOL4L, PRPF39, KIF5B, SCAPER, CEBPZ, RASSF2, SLC12A2, COL28A1, RTN4RL2, ANKRD49, TMEM191C, TRIB3, FLRT3, ATXN7L1, ACOT11, OAZ3, VPS13A, SMIM10L1, SAMD5, H1-3, SNAPC3, SERINC4, EIF2S2, EFCAB3, SH3BGRL, ZFYVE16, GPC6, BTBD8, NAMPT, LCP1, ANK2, ZGRF1, LCORL, TOP2B, ITGA2, RPS6KB1, ADAMTS12, PYCR1, PLXNB3, IRF7, PRKG2, DHRS9, BRWD3, SH3TC1, OXCT1, ZNF148, PURA, PSIP1, DCHS2, TRIM72, HAUS6, CCDC34, CBX3, DMXL1, ATG16L2, LRP2BP, ARID4A, HP, DPY19L4, NREP, SLTM, RGS8, KRT7, KIF21B, DNAJC21, PRSS53, CIART, BASP1, PTPN13, GLCCI1, TASOR2, MID1, GPR173, PROKR1, DEPP1, MASP2, XK, TRPM5, TANK, AXDND1, SCRN1, COX20, FAM124A, ARL14EPL, MTMR7, BCAP29, PHYHD1, TSPYL4, RBP2, NOL8, BUB1, VMA21, ZNF292, EFCAB7, ACTA1, PNISR, NOX4, LRRIQ3, DRC8, H3C6, TUBA1A, PALM3, ANKLE1, CLEC2D, INPP1, HLTF, CCDC18, ATOH8, STX16, NOG, IL1RN, PDE8B, ZNF260, WNT2B, MPHOSPH10, UGGT2, CHADL, HOOK3, KDM7A, ETNK1, TSGA10, CLMN, NCAPG2, FUBP1, SLFN5, P4HA1, FKBP3, CASP12, AK4, BBOF1, NPY1R, SHPRH, ARFGEF1, SELENOP, TMX3, RSBN1, ARL14EP, CELF3, TEX9, CBLN3, CEP112, CCDC15, RRM2B, TXLNG, STBD1, TNFRSF18, ATAD5, KIRREL3, GULP1, PRSS27, RASA1, WT1, RESF1, TBXA2R, CEP170, CXCL12, GGT6, RBM39, L1CAM, ZRANB2, ARSJ, ACADSB, HNRNPH1, MAPK11, MARCKS, STX11, CACNA2D1, ITIH2, SLC45A3, ADRA1D, MT-ATP8, PHIP, PPEF1, DGKH, THAP2, TIA1, CETN3, ADAMTS6, OGT, PFKL, PPFIA4, SPARCL1, LMBRD2, ASCC3, CDC42BPA, RNF6, TCEA3, SMC2, PLCB4, ADAM9, TAB3, REXO2, PRPF40A, OSBP2, KIF15, PPIG, CPA1, TLK2, CTH, PLXNA4, PPARGC1A, CDC50A, IL6, DUSP8, CASP8AP2, UBA6, BRAF, PAPOLB, VEGFD, CENPK, TUBB3, INTS6, UBE2V2, RAP1A, SORCS1, EDN1, LNX1, MTCP1, TRIP11, LRRCC1, PCF11, GADD45G, AP1S3, AMN1, ZUP1, VLDLR, ACSL4, LGI4, ZFHX4, ZC2HC1A, ANKRD37, LGALSL, LIMS1, SPACA6, SP3, ESCO2, COL4A5, OGN, CDKL2, UPRT, INTS6L, UNC13C, ACTA2, GARIN1A, PRPF38B, MBNL1, EIF5B, VCPIP1, ZBP1, NDC80, CXCL10, HOXC13, LRRC71, LEKR1, ARRDC3, CFAP97, KNL1, RIPPLY1, PELI1, IGF1, FADS3, TOP1, KLK14, DSCC1, CSPP1, NEMF, FMN1, DBT, NCAPG, FOS, NECAB3, SMC5, FAR2, TMEM45A, RUNX1T1, TMEFF1, GADD45B, ORM2, PCMTD1, IGF2, SCML2, OXR1, ESF1, SYN3, FHL1, IFT74, GDA, TNFSF18, ECT2, CHEK1, PRX, MANEA, LMOD1, SLC1A3, CEACAM1, VPS54, CCDC152, SH3TC2, NR2F2, CCDC39, YTHDF3, FRK, TRIM33, CPEB4, CISH, JMJD1C, PLOD2, SUZ12, TAF1D, LXN, HAS2, HSP90AA1, KIF14, S100G, RO60, CUL3, CLN3, ARHGAP12, FGFR3, ERBIN, DACH2, EHF, SMARCAD1, NHSL1, IRF5, VIM, MX2, PIK3C2A, CACNB4, SMC6, DOCK11, ARHGAP20, TPM4, KIF18A, CLDN2, ACBD5, MOSPD2, WWP1, SETX, GFRA1, RFC1, KRAS, ARHGAP5, CENPQ, ATRX, TLE2, SERPING1, ENO2, TTLL3, RORA, LLGL2, MYBL1, SMIM15, EMC2, RAB27B, IFIT3, MAP9, ZC3H7A, THBS1, FNIP1, ANLN, GPR176, PGGT1B, LIMS2, AGER, EPRS1, TRPV2, PLAC8, MFAP5, PPP2R3A, EIF2AK2, DNAJC2, KMT2E, BBX, REV3L, SPON1, H1-5, JAK2, SMARCA1, TAF15, FNDC1, P2RX3, TPPP3, UPF3B, NR2F6, GBGT1, PAPSS2, STAT1, NTRK3, CHML, ESCO1, KLF12, FZD4, ASPN, TASOR, ID2, TMEM255A, TMED5, CFAP36, DENND2D, GPR137C, UCHL5, CEP70, JAK3, UNC13B, SLC35G2, FILIP1L, SEMA3G, PLK4, NPC1L1, KRR1, ATP11C, PKP2, CCDC112, CPAP, RNASEL, SNX13, NCOA7, CAST, SLC25A36, ATAD2B, TPR, MLF1, CDKN3, GBP2, RANBP2, KRT15, H2BC18, TBX6, KRIT1, OAS2, MAP2, G2E3, ALKBH8, IGSF9, IRAG1, STXBP3, ID3, PNPLA8, CMC4, SNAI2, SYAP1, ANKRD12, PTEN, GRB14, TTK, ZBTB37, DLK1, NCALD, MGAM, SOCS2, CHN2, CAVIN2, ASPM, SWT1, RGS16, SUV39H2, RTP4, HDX, NHS, LSMEM2, KATNAL2, GDPD3, SASS6, CYP11B1, LNPK, LANCL3, SCAI, RAB30, EPB41L4B, CENPE, RLF, ACVR2A, DDX10, PRP4K, ABCB7, WASHC4, NOP58, CENPF, F8, MAGT1, PPL, RBM25, ZBTB41, EIF5A2, CCDC88A, PLSCR2, H2BC6, ATP1B2, CYB5R1, CCNL1, MYSM1, TERF1, ZMYM5, CAV2, KYAT3, MAMDC4, GRIN1, NHSL2, HPF1, WRN, DDO, MCAM, USP53, TRIQK, FBXO48, CCDC47, VEPH1, ATR, LDHA, SLC17A9, ODR4, KIF11, GEN1, SELENOT, H1-4, TPI1, PRRG1, ARMC2, RSBN1L, DCN, MX1, MT-ND2, DEK, TAOK1, RASGRP3, ZSCAN30, TNNI3, ELL2, BNIP3, PPP1R12A, RPE, SELENOH, SLC7A3, ASAH2, ORC4, RSPO2, SLC25A32, PPP3CA, GARIN1B, ECSCR, CWC22, UBE3A, DDX60, CFAP210, KLF9, SOX11, AK5, KLF7, ADGRG6, FYTTD1, SLC16A6, SCN7A, AHR, ANKRD1, CDHR1, JAG1, OMD, CDSN, CEP55, ASH1L, SEPTIN11, YES1, MIS18BP1, CCDC82, PRELID2, REP15, RBM41, NPAS4, ARL4D, GABPA, SACS, PPIL4, ANGPT1, CLK1, PSMB9, TRIM23, CREB1, PHF20L1, USP15, LOX, MID2, N4BP2, TMSB4X, ORM1, PTGER1, CIBAR1, PDLIM5, NIPBL, ZNF431, FGF23, CD46, RASL11A, ISG15, CFAP100, KIF23, ELOVL6, SBK3, ATP2A3, LYRM7, TSC22D2, SEPTIN7, NPPB, VDR, FXYD1, MCUB, CAV1, ABCC12, MARK1, SUSD2, NCAM1, TRPS1, MEF2B, CHPT1, TBC1D31, LIN7C, U2SURP, TLR1, COL5A2, HERC6, RADX, TMTC3, PCM1, TBC1D19, SLC1A5, TTC3, PRRX1, COL20A1, APOBEC1, POSTN, DIAPH2, STK3, SNX32, LCAT, TTC14, CEP135, KLF8, NBN, ERCC6L2, XAF1, AVIL, BOK, WDR72, RAD50, CEP290, RPGRIP1L, NUP210L, CDO1, IZUMO4, FST, CHM, PDE1A, PRUNE2, PNPT1, MTERF2, TMEM106B, CEP85L, DCUN1D1, RALGAPA1, DPF1, PKN2, ZFC3H1, ARMCX4, ITSN2, ACOT2, RBBP8, NEK1, DCLK1, SLC7A1, WDR38, INHBA, S100A7A, PIBF1, CREB5, SMC3, PKNOX2, CNTD1, FXYD3, GSTT1, KLF6, NAA15, CACYBP, NAALADL1, ONECUT2, EFHC1, NCKAP5, ARHGEF15, PEG10, CCDC8, H4C12, GBP4, CHD9, MICU3, ODF2L, MAGI3, PTBP3, NPR3, SFXN2, SELENOW, AKAP11, RP2, PPM1K, RBMX, ZCCHC7, GPR17, CCNB2, ANKRD13D, MEGF6, MBLAC2, SMC4, ARHGAP29, NUCLEOLIN, DMTF1, LRRC39, NPNT, SANBR, GJB5, CHD1, FAM135A, COX6A2, ECM2, GPC4, TAGLN, PDS5B, CCDC74A, CALCRL, FABP5, ABCA1, ZDHHC20, NPHS2, MUCL3, EIF3A, CHRD, GPR88, WNT4, DYNLT3, ARID4B, IGIP, JRKL, FERMT3, GBP7, CEP295, CIP2A, ATF3, ZFP37, RBIS, BMPR2, CCNE2, WAPL, DNTTIP2, TBC1D32, MNS1, NSRP1, DSEL, ABRACL, CNGA2, PPP4R3A, SLC18A2, SPON2, TMEM184A, SEMA3C, CLDN19, GATA3, SORBS2, MATR3, PSD3, DZIP3, PRICKLE1, TOGARAM1, MPP7, GBP6, SP4, PARM1, FAM76B, BCL11B, RGS2, PPEF2, DRP2, MYADM, P3H2, IKZF2, ADAMTS15, CHST3, PRSS22, SLC7A5, LPL, HSP90B1, XIAP, KCNN3, AP1S2, SPA17, CDC73, SCOC, HMMR, UPK3B, KRT19, ARHGAP18, GUF1, SMC1A, FMR1, ARGLU1, USP18, IFT81, FAM162A, S1PR1, CCDC186, FAR1, ITGA2B, CELF2, GK, MSS51, PGAP1, NDRG1, PYGO1, NEMP2, DIAPH3, CCDC66, SPATA6L, PHF19, TM6SF1, SEMA4G, DUSP5, GBP3, ROCK2, SKA2, MAP2K6, PCDH18, DDIAS, CCAR1, IFI44, HGF, PDGFRL, FBXO5, DEPDC1, PDZD8, NR1D1, UBA3, ZAN, NEIL3, OFD1, CCDC122, NLRP2, SMARCA5, RSRC2, CATSPER2, SHOX2, GRIA1, ATP11B, SENP6, SP100, MSH5, COPS2, UBXN2A, ROCK1, GREM1, STC1, ID1, SYNGR4, APC, CUL4B, SHROOM3, IREB2, SLC16A4, SLF1, PLEKHA4, PTX3, CRIP1, MED13, APLN, PTPRF, CCL20, BCLAF3, C4B, ZBTB18, RBM27, SHCBP1, CEP83, PMS1, MTM1, RAPGEF5, PDS5A, MIF, EHBP1, MT-ND5, ZMAT1, TNMD, ATP2B1, PGK1, PDK1, GDPD2, RBMS3, TCP11X2, ADGRL2, S100A11, RAB39B, KRT83, OSR1, CFAP43, APOD, CARNS1, NFIB, MPHOSPH8, ABI3BP, STRN3, RPGR, ADAMTS5, ZC3H15, ESR2, ALDH1L2, RAPH1, PCDHGB7, CNTRL, MEIS2, HDGFL3, CALHM5, SERPINB8, ITIH4, MYL9, TFPI, CELF5, CLU, FAM199X, ZBED6, MINDY2, RAPGEF6, NEGR1, DDR2, TLR3, MBNL2, HOXD4, YTHDC2, DCLRE1C, ARHGAP11A, KCNRG, ZFPM2, GPBP1, NRBP2, NPM1, TIMP3, BOD1L1, DMAC2L, PALS1, SPATA1, ABCA4, PBRM1, ADCY1, PLK2, STX1B, DNM1L, PIPOX, PNN, GRAMD1C, ZNF445, DQX1, ERO1A, TGFBR3L, POLQ, MASTL, CENPC, ZBTB20, BDNF, UVSSA, PRG4, LRIF1, H3C14, MYCBP, GHR, CCDC163, ALPK1, MMP17, CRIM1, SULT1A1, YME1L1, LCTL, KRT13, CCDC138, PGBD1, CKAP5, RBMS1, ME3, RSF1, STC2, KIF20B, SHOC2, CLOCK, MAN2A1, RIF1, BCLAF1, FER, FNBP1L, LARP4, KLHL28, PTPN4, EFNA5, SOCS4, RND1, CDKL5, PAK3, PNRC2, PDE5A, CNTLN, SSB, SMOC2, ADHFE1, CX3CR1, SFRP2, ERRFI1, NBEAL1, OGFRL1, THPO, BDP1, MEF2A, MGA, VCAN, TRMT13, PRC1, ADAM33, ISM1, NR4A1, TMF1, ATP13A3, FSBP, ITGA1, IFIT1, OSBPL8, SERPINB2, SPTBN1, DLC1, KLK10, LRCH2, MYO5A, RGS5, LYSMD3, SLC2A5, FGFR2, DYNC2H1, RPS6KA3, TOP2A, HTATSF1, TRAF3IP3, EEA1, EPHA1, CWF19L2, FCHO2, NOTCH3, TCF4, F11R, ADAM32, KTN1, GRPR, PPP1R42, ARK2C, EBF3, MYO15A, AMOTL2, ACTG2, FMOD, FAM107B, NEXN, PRND, MYO9A, MIPOL1, FAM161A, BAAT, ZEB2, RSAD2, SLC25A40, TUBB2B, ID4, YY2, EPHA4, RB1CC1, MLLT3, ANKRD35, TTYH1, GAS2, CCDC17, RMI1, LAMB3, ABHD18, IPO7, CCN1, KANSL1L, AP5M1, PDE1C, ELAVL2, PLSCR4, NXF3, MAP1B, PAPPA2, SV2A, FZD5, MARCHF7, TBX15, TGFB2, PPP1R3B, H2BC4, GPR160, SCLT1, RFX3, S100B, SLK, F5, POLR1F, SENP7, SEC62, UTP14C, RHOBTB3, BRCA2, USP34, TET2, MZT1, MUC2, C1GALT1, H2AC11, HACD4, SH3RF2, ETAA1, PI15, SUCO, LRRC17, CDC27, MMP13, DYRK4, CRYGS, KRT81, PRKAA2, EGFL7, HIGD1A, ZFX, NEB, LFNG, PWWP3B, CAPS2, RBM26, GCC2, MTHFD2, CALML4, THSD7A, PTN, RAB11FIP2, BAIAP2L1, RGS11, CNN1, OSTN, ANXA3, SETD2, ARHGAP33, SYCP1, CCDC148, CASP4, HECTD2, EBF1, SGCD, H2BC8, BLM, EVI5, ZDHHC21, PREX2, UPF2, FAM169A, SENP8, ZC3H6

Column: PTR-40-6154-s001.xlsx-Sheet1-Unnamed_198
Genes (558): ENDOU, INSYN1, FOLR1, WNT9A, FGFBP1, ABI3, PHOSPHO1, ALAS1, PITPNC1, VPS37B, MRPL45, GCH1, GTF2H4, MYH11, XPC, HMGA1, SAC3D1, RAB5IF, LPO, ORAI2, SLC10A3, GSTA3, CHPF, HEATR1, CHD7, ARL4C, TSPAN5, SORD, MOCS1, SSTR5, ACKR2, LIX1, NPC1, GDNF, SORCS2, ARHGAP44, LRRC24, DCHS1, CYP26B1, MMD, WFS1, CIAO3, GPLD1, MAP7D2, SACK1H, CPT1A, FUCA2, HSPA1B, DNASE2, SLC22A5, NEU1, EPB41, RSAD2, SLC48A1, PARS2, GABARAPL1, MROH1, OSER1, IGSF9B, TYMP, DUSP1, CCL5, USP39, PRDX1, HMGCS2, ASIC1, NCKIPSD, ATP8B3, WFDC3, LGALS8, FTL, AMPD1, RRP9, CTNS, SLC22A4, IL12RB1, FGF21, TMEM229B, VPS33A, NOS1, TRIM63, BFSP1, HYAL3, TESMIN, TEX14, MEAK7, ZMAT3, PLIN2, TMC8, RHOBTB2, MAB21L3, AFG2B, ANKRD66, RBM19, ETHE1, CD80, RAB37, TIMM10, SQOR, ATP6V1F, CSRNP2, ZXDA, SLC5A5, MMP10, GAA, KLHL21, UPP1, MFSD6, PPCS, OGG1, PPFIA4, SLC25A33, DUSP4, ANGEL1, EVPL, CALR3, ALDH3A1, DIPK1B, GREB1, SERPINI1, ISLR2, PRTG, ANKRD9, PLA2G4A, KCNAB2, DLGAP1, ABCC4, RBM38, ATP8A2, MAFF, GLA, AAR2, ZC3HC1, INO80B, EFCAB6, NPLOC4, ITGB7, KRT8, GSTM1, FAM171B, SPG21, DHRS3, SLC25A19, PRR7, TPGS1, SDCBP2, ACAD11, TREML4, TRIM45, PARVG, CFAP161, ROM1, MANBA, GIPC2, AMIGO1, ARMC7, SYN1, TECTA, CYP2U1, LAPTM4B, IER3, SCO2, SPRY4, CMBL, SLC16A5, KRT16, SMCR8, MYL6B, PRSS35, CSF1R, PLET1, PDCD2, TNFRSF9, DNAJA4, TMEM158, DNPH1, LAMP1, GSDME, SERPINA9, SLC19A2, PLB1, LRRC14B, PTPRJ, THEM6, CLBA1, TSKU, SLC39A4, HDC, RND2, COMTD1, UBTD1, CDPF1, GSTO1, CEBPB, ALS2, CTDP1, DPEP1, DYRK3, OBSCN, CIMAP2, SGPL1, MREG, PMM1, GPRIN2, GSTP1, BAMBI, TXNRD1, CRY1, NAGPA, XDH, SORT1, OASL, SLC39A6, PECAM1, NUDT15, GPAT3, BDH2, ABCB6, HMOX1, GSR, ETV4, ESAM, DNMT3L, VPS18, ZNF750, CDCP1, AIG1, FGFR1, INPP5D, TMEM38A, IL16, CHST15, BAX, IFI30, CSPG5, ATP9A, GSTO2, IRS2, NECTIN1, GSTA2, FLCN, ATP6V0B, CDK2AP2, RHEBL1, NEURL3, NHP2, HAVCR2, CATSPERD, GZMM, DTX4, FNDC10, DPP7, TWNK, INKA1, MTFP1, GRK1, MAP4K1, ATP1A3, RAP1GAP2, PSMB4, MEP1A, FAIM2, MFSD1, NKAIN1, CSRNP1, RDH13, SGSM3, ENDOG, STAB1, MYLK2, ABCC2, TRIM29, SHTN1, KANSL2, TNFRSF21, KCNN1, TBKBP1, ADAMTS7, CNGA3, STRA6, TALDO1, LIF, RAP1GAP, DUSP9, MRPL16, SLC1A2, RENBP, CBR3, CFB, SLC25A44, PCDHA9, CARD14, ATG14, MCRIP2, PSMC2, ORAI1, VGF, ACSBG1, ATP6V0E2, PSMD4, CD300A, CTSD, WDR81, NAGLU, SYNGR1, IGDCC4, HMCN2, OLFM1, VSIR, SLC1A4, NQO1, DPT, KLHL30, TBC1D2, KRT5, ANKRD33B, TAF6L, EEF1A2, MMP3, ATG9B, SGCA, CADM4, VPS11, GNPDA1, C1QTNF1, ZFPM1, ENTPD5, HORMAD2, SVOP, ITGB2, GET3, LAMA3, GRHL2, WFIKKN2, FAM13A, HSCB, TOR2A, FRAT2, BAIAP3, NOP2, PPP1R15A, UBAP1, IL36G, ABCC1, ABHD4, PSMB3, DNAJC12, SNTA1, GPR153, SYTL1, M1AP, HSD11B1, CCL8, SLC23A3, HOMER3, MRGPRE, ITGB5, CTSA, GPN2, SLC11A1, MOCOS, NXT1, SLC22A23, TMEM202, DEDD2, PMEL, SEMA4D, GSTA5, ATP13A4, DUSP3, NIM1K, FSD1, ADA, PNPLA2, DRC9, IFITM10, UBE2O, MYRFL, SARM1, ZNF394, VMA12, HIC1, ESD, PTPRN, ELFN1, NYX, OIT3, UBC, ARHGAP45, CYP1A1, SLC25A26, ADGRA1, HTATIP2, AGRP, CSTB, CREG1, FEN1, CFAP74, OSGIN1, PKP3, RNF183, GPATCH3, ITPA, CD300LB, HSPB8, FOSL1, RAB43, PSMB5, ENTPD2, SERP2, PSMD2, TDRP, MON1A, FNIP2, PTGS2, HLX, GRHL1, INSL6, PTH1R, NR1D1, ADGRF5, ARHGEF4, CLN8, SWSAP1, BRME1, ELMO1, CNBD2, PROCR, ATF3, CD68, AOC1, ENHO, ASGR1, BPIFC, ATP13A2, HEXA, UFSP1, HSPH1, GCLM, SPTBN4, TXNDC2, HPDL, ACOD1, SQSTM1, FHOD3, HSPA1A, CCDC92, ARHGAP22, SLC5A6, DMTN, ADSS1, ROBO3, PANX1, CPM, EPPK1, GPR84, SRPX2, KLHL10, RAB20, VAT1, KLHL41, GPR19, SLC38A7, SEC14L5, NAP1L2, GNS, BOLA1, TGM3, GBE1, CYB5A, GSS, PGD, PTGDS, HSD3B7, PRICKLE4, DUSP26, GSTA4, GSTA1, KRT76, MFSD11, CD7, SLC40A1, SLC66A1, SLC16A10, SCAND1, ADCY7, ABHD8, GJC2, ZFAND2A, B4GALNT3, MICU1, CBR1, SSMEM1, JAKMIP3, GRAP, CDH23, AEN, CTSK, GLMP, MRM3, TCF23, DOHH, WHAMM, CYSTM1, TMEM179, TCN1, GLUL, PTRH1, GALR2, SPNS1, LAYN, CNDP2, FBXO2, POLR1E, GPC1, PDE2A, MAP3K9, ALOXE3, CCRL2, HVCN1, SLC35E4, COPRS, CD93, NRXN2, RELL2, P2RX6, CHCHD10, CCNO, UAP1L1, GDPD1, HEXB, USH1G, LGR6, PLEKHB2, SRXN1, GCLC, SLC35E3, NFATC2IP, GFER, SBK1, NWD1, B3GNT3, KRT17, ELOVL4, ALS2CL, VWF, PRDX6, TUBA4A, BLVRB, TLCD2, FAM180A, PARD6B, RITA1, FTH1, CAT, OGDHL, CDC34, DUSP2

Column: PTR-40-6154-s001.xlsx-Sheet1-Unnamed_199
Genes (1612): NLRP2, CP, FAM13C, ARL5A, ANKRD44, AMMECR1, MVD, SKA2, COX20, AXDND1, OXR1, MIS18BP1, SEMA6D, LRRC75B, FPGT, DEPP1, CD74, SFPQ, ETAA1, SH3KBP1, APOBEC1, APP, RBM4B, ABCA5, MBNL1, RANBP6, AGO3, PHC3, KIF14, THOC2, ASPN, DKC1, ZBTB33, MAP3K15, RPGRIP1L, MICU3, PRRC2C, ITIH2, KLHL28, DOCK4, PURB, ZBTB18, IL1R1, NEIL3, RBBP6, PBRM1, ZBTB20, PKN2, PDE1C, HNRNPH3, SMC6, DENND1B, SIRT1, VPS13A, DMXL2, GRPR, THAP2, TUBA1A, SMAD9, GDA, HSD17B7, H2BC4, USF3, ITGBL1, BBIP1, DUSP8, STC1, SCAPER, NOX4, HYLS1, SMIM15, PIBF1, CKAP2L, IDS, BMAL1, PPARGC1A, FNDC1, SAMD5, UGCG, PPEF1, EGR1, MBNL2, CCNB2, TLE2, ZNF445, ZNF431, CCNA2, FBXO11, YAE1, SCFD1, SEPTIN7, PNPT1, YPEL4, IL6, SASS6, ZMAT1, EXOC5, PURA, RTN4RL2, VEGFD, ZMYM6, AP4E1, SUV39H2, HOMER1, IFI44, APOH, H2AC6, CDKN1B, SLFN5, SMC5, POLA1, F5, MTHFD2L, CAMSAP2, PRPF40A, TRIM33, NIBAN1, DSEL, SH3TC2, GPC6, SOS1, HOXA3, PWWP2A, KTN1, CLVS1, TANK, FXYD3, ZRANB2, MBIP, ECT2, PALS1, ELMOD2, MID2, TTBK2, COPS2, RNASEL, GPR68, ZPBP, FNBP1L, TLR3, S100A11, NXF3, TXLNG, ASAH2, DYNC2H1, SLC25A32, SELENOT, RABGAP1L, MTMR7, PI15, SH3BGRL, FAR2, ARL13B, DDX46, HMGCS1, PIK3C2A, ITSN2, ZBTB1, ADH1A, SLC12A2, RBM26, PHLDB2, USP45, NAA15, DHX36, IRF7, LRRC55, TDRKH, AKAP5, LACTB2, PTPN4, REL, LY6G5B, ZKSCAN2, SCN7A, ABHD18, SNAI2, HAUS3, RPGR, TET1, BRWD1, ICE2, YTHDC1, ZMYND15, PAK3, LEKR1, RP2, LIN28B, LCN2, KLF7, IL1A, ACADSB, DLX1, CREB5, SPAG9, SAMD9L, SPARCL1, SETD2, SH2D6, PCDHGB1, RC3H1, EPB41L4B, MTCP1, ADGRD1, CEP290, TBC1D12, POLK, MAGI3, BMI1, ADAM32, GJB5, RLF, NOG, MDM4, CDO1, TENT5A, MANEA, CPEB2, CTDSPL2, THOC1, IGSF6, RRM2B, DNAI4, DIAPH3, MT-ND1, LCTL, SNX13, TBX6, GLI1, TMEM171, FAM156A, CKAP5, CHD6, KCNRG, RASGRP3, REV3L, COL6A5, ORC4, LGI4, NBN, PHYHIPL, ACTG2, PDIK1L, CCNL1, TOGARAM1, NR3C1, WDR44, MYEF2, FILIP1L, HELLS, TBX15, SLC35G2, PTN, ARID4A, RB1CC1, FAM199X, ALKBH8, KRT7, CENPE, FBXO5, FHL1, GEN1, COMP, PAPPA2, OVGP1, CNGA2, ACAP2, SPACA6, CENPC, RBMX, PTPRF, CHRD, NDRG1, CASP4, BAIAP2L1, MPHOSPH10, SETBP1, CEP112, PRKDC, FLT3LG, LFNG, CLDN19, FXYD1, MT-ATP8, SEMA4G, DDX60, CHMP4C, CDON, SRRM2, ATP11C, SMARCA5, NEGR1, FAM133B, PRSS22, ANKRD26, SEC63, UTRN, NUSAP1, EGR2, RICTOR, IFITM1, PBX1, PNMA1, OSR1, ORM2, RBMS1, ARMCX4, USP25, SACS, SOD3, CERT1, BMP2K, KPNA3, CEP55, CNOT6L, KIF23, H4C14, ANK2, DYRK2, RESF1, CIP2A, LCA5L, RAPGEF6, ERICH3, NFAT5, ABCB7, GOLGA4, SYTL2, BDP1, MYO9A, WNT10B, LACC1, BRWD3, ID2, CEACAM1, PPP3CA, LANCL3, H2BC9, GXYLT1, RSRC2, DPEP2, MT-ND4, KBTBD8, KRT83, DCUN1D1, MYLK, CYP4B1, RNF170, NKTR, FST, GOLIM4, SC5D, SLC5A9, FER, PKNOX2, VPS37A, PDE1A, GDPD2, DRAM2, SP3, ABCA4, USP32, KATNBL1, BPNT2, MAPK12, UPF2, C4B, MAF, CLMP, NR2F6, SGCD, FZD4, DNM1L, VGLL3, STRIP2, SPON2, TMTC3, IZUMO4, MASTL, SLTM, TSPYL4, PLEKHA4, CSGALNACT2, RAP2C, PDLIM5, LRRC4C, P2RX3, DGKI, FABP5, SLC25A40, ZDHHC21, HOXD4, SPOPL, KIZ, FBXL3, SERPING1, CEBPG, GNPDA2, ABI3BP, DCLRE1C, SYNJ2BP, EIF3A, GPR137C, XAF1, KMT2C, SFRP2, PCF11, SLC4A4, CWC22, SERPINE2, INHBA, PHF20L1, TET2, TM6SF2, NCAPG, SCAI, ACOT11, FOXN2, ATG10, COL8A1, TLR1, GNG12, EDN1, TSC22D2, MACF1, CLEC2D, MTX3, PTPN13, ARL14EP, PRODH, FGF2, RO60, CAST, TLCD3B, RABEP1, PTX3, RORA, RFX7, CPED1, KIF21B, TUT4, CALD1, ID3, CHPT1, PRPF39, MPP2, KLHDC8B, CCAR1, ZSCAN30, CCDC50, SV2A, PLXNA4, H2BC8, PHIP, FMOD, USO1, BBOF1, DRAM1, MSMO1, REXO2, SANBR, BRIP1, ATAD2B, DENND2D, STEAP2, SYAP1, LRRC70, AHR, ATP6V1G2, TFPI, RAB27B, PCDHGA4, SENP6, ATXN7, CFAP210, CDC50A, CHIC1, INPP1, PCM1, LNX1, TMEM45A, EHF, NREP, BCAP29, FRK, FERMT2, PDS5A, TNC, OAZ3, IMPACT, PIKFYVE, HNRNPA2B1, HP, ERCC6L2, FLT1, CCDC74A, CFAP43, SLC18A2, JRKL, STAG1, ADAMTS16, ZKSCAN8, NDC80, APPL1, MIB1, NAB1, SUZ12, TNRC6A, CAAP1, USP53, FKTN, SGO1, EIF2AK2, RAPH1, PROB1, DCP2, HYCC2, ASCC3, SCOC, ZFYVE16, ATXN1, SENP7, CDC42EP3, LGALSL, TASOR, PALM3, SWT1, INTS6L, MLLT3, PLCB1, TMEM170B, FAR1, HSF2BP, GNG2, BPTF, VLDLR, MT-ND3, SH3RF2, SCN2A, SMC2, SHOC2, MOSMO, DNAAF3, CISH, BTBD8, HIF1A, MIA3, UPRT, BDNF, FGFR2, AP5M1, ZEB2, ZRANB1, EPRS1, YTHDC2, HLTF, ROCK1, H2AC19, CLN3, SHROOM3, BRAF, SNX32, JAK3, MAN2A1, FMN1, TCF4, ATR, CYP11B1, PHF19, MKI67, CD72, TJP1, FSD1L, RBP1, PANK3, ESF1, RIF1, LUC7L2, ECSCR, ARHGAP20, ANKRD55, SLC16A4, G2E3, TRPM7, DZIP3, SLC24A5, YY2, PKD2, CCNC, SCRN1, CDKL5, MED13, SERPINB8, GDPD3, CELF2, TRPS1, AGTPBP1, HMGN5, PARP14, AFF4, TAF15, BCLAF3, AMN1, PRP4K, SLC26A2, XRN1, ATXN3, MBTPS2, VEPH1, TNNI3, QKI, CELF3, TAF1D, ZNF148, NRIP1, STK3, RNF6, GOPC, NUDCD1, STRN3, PIPOX, ATRX, SORCS1, SMARCA1, CBLN3, CEP295, MYO5A, ZCCHC7, NEXN, CTBS, AKAP11, ROCK2, SELENOW, P4HA1, INO80D, DMTF1, CNTRL, TM6SF1, PSIP1, TPP2, RNF207, CEP350, GPR35, PDE5A, NBEAL1, KRAS, BLM, CCDC15, STXBP3, GLMN, GPR135, ANKRD37, TERF1, BRCC3, DLK1, H1-4, ALDH1L2, PCYT2, DDX10, POLR1F, ELOVL6, ABCA1, LPGAT1, LRRC39, LYSMD3, WAPL, TTC39B, S1PR1, CENPK, EVI5, FAM135B, SNED1, LARP4B, PCDHB16, CETN3, ANKRD49, GABBR1, TRPM3, WRN, CWF19L2, ZCCHC18, NPY1R, ZFPM2, WT1, PREX2, RIIAD1, IKBIP, IGIP, DEPDC1, ACSL4, MGA, LPP, ZUP1, PRKCA, RAB11FIP2, SMC3, DQX1, FAM107A, PRELID2, LIG4, PGK1, DST, SPDYA, ZBED6, GREM1, CHD1, LRRCC1, CERS4, HNRNPA3, PSD4, ALMS1, EMSY, MYSM1, PSD3, BRCA2, YTHDF3, SEC62, UVSSA, CD46, POU2F1, TUG1, TM7SF2, ARMC2, KIF18A, NBEA, PRR11, FADS3, PHEX, PLOD2, ID1, HSP90B1, DRC8, CENPQ, BORA, PROKR1, KIF5B, NID2, ACSS2, CCDC66, CHD9, DIPK2A, ESCO2, ZBTB37, MYBL1, HDGFL3, WASHC4, KMT2E, FAM76B, WNT2B, ADCY1, PDK1, ZBTB11, IFT74, CCNL2, RELL1, RBM27, NPM1, GBP7, LAMB3, MMAB, SMC4, TASOR2, FAM111A, RINL, CEP162, ROR1, ITGA1, CCSER2, DEPTOR, OAS2, MUC1, NAALAD2, PRRX1, SYN3, USP18, LIPG, USP15, XK, OSMR, PCDHGC5, RB1, GOLGB1, PCMTD1, LGR4, NIN, DOP1A, LCA5, ABRACL, RASA1, PCYT1B, PGGT1B, TMEM87B, ADGRG6, PDP1, ELAVL2, DHRS9, SYCP1, SVEP1, INTS6, IKZF5, CCDC141, BNIP3, PPP1R12A, WNK3, PCDHA5, CCDC80, KIF3A, TRIM59, GPR173, EIF5A2, TRIP11, SOCS4, HNRNPH1, SOX11, QSER1, NR1D1, GABRE, P4HA2, MARK1, KANSL1L, NPFF, SLIT2, IREB2, PPP4R3B, TAF1, MVK, HSP90AA1, CFP, ARHGEF15, PELI1, ANKRD12, CCNT2, CKAP2, BCLAF1, N4BP2, NUP210L, PMS1, SLX4IP, FUBP1, NPAS3, UBN2, DCHS2, B3GAT2, NPAT, SAMD12, RNF32, CCND2, CCDC62, KIF15, TGFBR3L, RSBN1, ID4, CMC4, ATP11B, GGNBP2, UBD, SLAMF8, PEG3, CEP192, SORBS2, CREB1, RNF141, PPL, THSD7A, PYROXD1, CAPNS2, ANLN, TGFBR1, CC2D2A, ZMYM5, PPIP5K2, NPM2, TMSB4X, SPDL1, NSRP1, IPO7, ZBTB6, GLS, SLC30A4, ESCO1, EML5, ATP13A3, ACBD5, ATP1B2, SLC1A3, COL28A1, BIRC6, NEK7, TNFAIP6, NR2F2, NAALADL1, TOP2A, FGF7, ARNT2, ACTA2, CCDC152, CFAP69, SLC25A36, GPBP1, KIF4A, HAUS6, ZC3H15, PCDH19, HOOK3, JADE1, RANBP2, ZFP37, KIF11, ADAM9, SLC8A1, PHF14, PTEN, PLCB4, RWDD3, LMOD1, TMEM132B, SUSD2, TPPP3, IKZF2, UBA6, BST1, MTM1, TBC1D8B, TAB3, ARGLU1, ADAMTS5, RHOBTB3, CHST3, SERPINC1, SEPSECS, H3C14, CUL3, ARHGAP11A, LNPEP, SHPRH, NXT2, GABPA, ZMYM4, EFNA5, SQLE, ACTA1, ADAMTS1, MT-ND6, PRR14L, MASP2, ALG6, GAS2L3, EHBP1, CLK4, RBIS, KIF21A, STARD6, SMIM10L1, RBM6, SACM1L, DHCR24, ZGRF1, KLF9, GBGT1, MPHOSPH8, EBF3, CCDC88A, RTL5, JMJD1C, AKAP9, ANKRD1, SCAF11, TRMT13, RBM20, STX17, MEGF9, RMI1, ACAT2, GCC2, CAPS2, SKIC3, TMOD2, RGS5, CNTLN, RASSF4, ARMH1, THBS1, IFT81, CHAC2, GGT7, KRCC1, LRRC17, NPNT, FDPS, HAS2, NPPB, FANCB, RBBP8, TAOK1, OGN, FCHO2, RBP2, SAMTOR, CCDC18, ZC3H7A, DRP2, PIGN, GPER1, UBA3, CENPF, GPR162, EMC2, STARD4, WARS2, CCDC47, ZNF292, CAV1, CCDC34, TEAD1, SLC10A6, CCDC138, CACYBP, ZHX1, UBXN2A, MIER1, TMEM86B, EFCAB3, PNPLA8, ESYT2, CARNMT1, YME1L1, PGAP1, PMVK, SRSF5, LRRK2, CALCRL, EDEM3, PAPOLB, TRNT1, MT-ATP6, SMC1A, MARCHF7, RSF1, RBM25, USP9X, OMD, CEP70, BCL11B, FAM135A, PLA2G4C, SETX, IRAG1, LENG8, MEIS2, NCOR1, NHLRC4, LPL, MOB4, CHML, CASP12, ZFP57, MYL9, GIN1, MBLAC2, ARHGEF6, HOOK1, CDKN3, BOD1L1, PLP1, GREM2, PFKFB3, PDZD8, PPP1R3B, TCERG1, GRAMD1C, IL1RAP, NEMP2, MEGF6, MYADM, ZBTB26, SLC15A2, MAMDC4, SLMAP, TRIM56, CUL5, PRPF38B, CNOT6, FANCM, HGF, TLK2, DLGAP2, EPHA4, YES1, INTS8, OFD1, LIN7C, TEX9, TAS1R2, DDO, PTBP3, ZFP36L1, CLCF1, ZDHHC20, SUCO, RGS2, RPS6KB1, SEMA3C, ENOX1, CLIP4, PARPBP, PPP2R3A, NCALD, TPM4, TTC14, TTC3, SLC35A3, RAB30, GRIA1, STX16, HDX, PARM1, RGS8, DBT, DENND4C, PNN, ZDHHC17, ADAMTS6, TOP2B, CPEB3, RPE, TTK, TPR, NRN1, NEB, TMX3, MTF2, PNISR, PTGER1, PLXNA3, SRSF10, EBF1, MSI2, LRIF1, DGKH, NKAP, REP15, LATS1, KRT15, CALML4, GLCCI1, CCDC112, PRC1, ATAD2, CEP83, SPIB, TRIM43B, TRMU, CKLF, TYW5, DYNLT3, RFC1, NUFIP2, SLC7A3, ALPK1, AP1S2, C1GALT1, TSGA10, OSTN, PPM1K, LMBRD2, UNC13C, STYX, RFX3, CNTD1, AGPS, CEP135, CLU, FAM162A, MAGT1, VMA21, SP4, KCNN3, ENO2, PPP4R3A, NHSL1, RNPC3, USP16, NIPBL, TOP1, SHOX2, KIF20B, ZFHX4, PDGFRL, SLK, CFAP97, ACSL3, NOL8, PWWP3B, PNLDC1, PLSCR2, FAM241A, PPM1E, PUM2, APLN, ZBTB41, FBLN5, UBE3A, WSB1, ADAMTS9, H1-3, MOSPD2, PICALM, ENAH, MINDY2, KIRREL3, HIPK4, DOCK11, PRRG1, ARHGAP5, PRR33, GGT6, RASA2, ANKLE1, ULBP1, YOD1, NCOA7, SYNM, PEG10, F8, UNC13B, TCP11X2, STX1B, PLK4, NRP1, AACS, ARHGAP18, SOX9, WFDC12, SPP1, ERBIN, DACH2, RBMS3, SOX5, RAP1A, SOS2, PRUNE2, SIKE1, NCKAP5, NSDHL, MCAM, MAP2, AGER, ARHGAP19, ZNF318, CCDC82, DNAJC21, RNF150, ELL2, CDC27, GHR, LARP7, ZKSCAN3, LRRIQ3, STEAP4, IDI1, SHCBP1, ODR4, GPRIN3, ATOH8, NFIB, SOCS2, DCN, PAPSS2, ATP7A, KLHL33, TMEM72, PHF3, STAT1, CHADL, MAML2, UBE2V2, PDE4B, MOB1B, TNFRSF18, GNAQ, UTP14C, ARID4B, TMEM184C, MAP4K3, ZNF260, RSBN1L, SYNPO2, RBM39, PAPOLG, FBXO48, MPDZ, GSTT1, CDHR1, TAB2, RAB39B, DMXL1, METTL14, CPNE3, ITGB3BP, IFT80, KDM6A, DLGAP5, NFIA, POSTN, N4BP2L2, SECISBP2L, ODF2L, WDR72, SMCHD1, MAP1B, TUBB3, KRIT1, DTNA, SEPTIN11, LNPK, ABCB11, COL27A1, ASH1L, SYNCRIP, MEF2A, IGFBP7, PI4K2B, MYCBP2, CCDC39, CLIP1, TAGLN, UBXN2B, CREBRF, STON2, CHM, EIF5B, WWP1, USP34, ABHD17B, SMG1, BUB1, VDR, PJA2, POLQ, CSPP1, ACVR2A, RC3H2, GULP1, KLF12, CACNA2D1, PYGO1, KRT13, MUC2, EFCAB7, RGS11, SMARCAD1, CNOT7, BAZ2B, PRND, C3, ATAD5, TRPV1, SAP25, SYNE1, GFRA1, XIAP, FGF23, ZC3H6, SCLT1, PAXBP1, TMEM161B, CLK1, RIPPLY1, USP1, OCIAD2, FNDC3A, BBX, FNIP1, CCDC71L, VBP1, ADAMTS12, GBP6, BMPR2, IGSF9, EEA1, PCDHB15, NOS2, UPF3B, MID1, MATR3, CDC42BPA, PTAR1, CLOCK, CCDC186, CEP170, OXCT1, NEMF, JAK2, MFSD2B, KMT5B, LIMS1, CDC73, SLC25A27, TRPV2, MZT1, S100G, CD2AP, LARP4, IGF2, TGFB2, ADAM10, HECTD1, KLF6, RASSF2, DNAJC1, CCDC122, HMMR, NSD1, ZFP62, NRBP2, LMO7, FZD5, LRCH2, MT-ND2, CASP8AP2, C1GALT1C1, TMEM106B, RBM41, PDZK1IP1, TIMP3, DDX3X, FGFR3, ARHGAP33, FLRT2, CCDC17, F11R, DDR2, ONECUT2, MAP3K2, TMEM123, EPM2AIP1, GALE, FHL2, ATP2B1, MAP9, ZAN, HOXC13, ZFP2, SLF1, KRT19, ARHGEF39, ETNK1, KNL1, CFAP36, KDM7A, SSB, NAMPT, RUNX1T1, BMAL2, CRIM1, ASPM, EPC2, DPY19L4, MPP7, ANKRD16, TBC1D32, ZFX, CPAP, CASK, CCDC191, TRABD2B, SULT1A1, TRAF3IP3, EIF2S2, CAV2, PPIL4, APC, GUF1, VCAN, CXXC4, FYTTD1, TIA1, PRSS27, TRPM5, RPS6KA3, H1-2, HTATSF1, MT-ND5, CSGALNACT1, DAAM1, ZSCAN26, PDS5B, HAS1, CHD2, DEK, RAD50, MARCKS, LCORL, LSS, CCNE2, SLC4A7, SREK1, VPS54, ARHGAP12, VCPIP1, GPCPD1, LRP2BP, CUL4B, PPIG, STAG2, RASL11A, HECTD2, ARHGAP29, DIAPH2, MTSS1, ALDOC, SESTD1, DNASE1L2, LZTFL1, GPR17, CDH11, LTBP2, CELF5, NEK1, UGGT2, U2SURP, NPR3, LPCAT2, HOXD3, LDHA, TMF1, CD247, PCDH18, PIF1, CARF, KCNK3, LUC7L3, SPATA1, ANK3, APOL6, CACNB4, TNRC6B, MALT1, SLC17A9, SP100, ARFGEF1, XPO1, ARSJ, PRKG2, MAN1A2, NHS, FSBP, JAG1, MTERF2, LXN, CPEB4, CDKL2, TRIM23, P4HA3, FAM169A, FMR1, LOX, IL1RN, TMEM255A, KANTR, OSBPL8, CCN1, H4C11, CCP110, LPAR4, TAX1BP1, NPAS4, ZMYM2, NTRK3, NOP58, AP1S3, ITGA6, SYNE2, H2BC6, SPTBN1, FGFR1OP2, HEMK2, LIFR, DCLK1, COL4A5, SLC2A13, ANGPT1, PYROXD2, NUCLEOLIN, IGF1, ORM1, ISM1, EEIG2, PAPPA, SLC5A3, TNMD, NCAPG2, OGT, RALGAPA1, LIMS2, CPA1, TMED5, RLIM, ZC2HC1A, ABCE1, DNM3, PLAG1, DDI2, ZBTB38, RAC3, ADAM33, MBTD1, MIA2, ZFC3H1, ERO1A, PFKL, CEP85L
